Paper: PMC11983969
Gene lists read by software from the paper's tables and supplementary files (Rummagene). Names were converted to human gene symbols, whatever the organism studied; row order is not kept.

Column: 12575_2025_275_MOESM2_ESM.xlsx-Sheet1-Gene_Symbol
Genes (38): ABCC4, ACACA, AGAP1, AXIN1, BBS9, BCLAF1, BLNK, BRWD1, BRWD3, C2CD2, CARM1, DOCK1, FADS2, FLI1, GCLC, IST1, KEAP1, KLHL20, LIFR, NDUFB2, NOL10, PAK1, PEDS1, POLR3C, R3HCC1L, RAN, RAPGEF5, RDH11, SCUBE3, SLC9D1, STRBP, TADA2A, TNKS, UBE2G1, ZC3H7A, ZDHHC4, ZFR, ZMYM4
